Paper: PMC9592698
Gene lists read by software from the paper's tables and supplementary files (Rummagene). Names were converted to human gene symbols, whatever the organism studied; row order is not kept.

Column: Data_Sheet_1.docx-2-Gene
Caption: lysine 0.90%. Ingredient and fatty acid contents of the basal diet are shown in **Supplementary Tables S1**  Click here for additional data file
Genes (6): SCD, PNPLA2, DECR1, FAS, ANK1, ME1
